Source: Rummagene, which extracts columns of genes from supplementary tables. Genes are given as human symbols even where the study used another organism, and not in the table's order.

Genes (20): AIP, BTBD1, CFAP157, CORO1B, GPR152, LCN15, LCN8, MRGPRG, PITPNM1, PPM1E, PPP1R26, PTPRCAP, PTRH1, RNF170, RPS6KB2, SLC25A27, STXBP1, THAP1, TMEM134, TOR2A
Column: pone.0221973.s005.docx-0-Candidate_gene
Caption: the P-values of all SNPs, i.e., GWAS output, 22 potential candidate genes were identified (**S1 Table**)  Potential candidate genes associated with animal behavior traits.RUM = rumination; FEED = feeding; BACT = basic active; BTA = Bos taurus chromosome; DRP = de-regressed proof; MEAN = mean of observations; functions derived from Ensembl1, NCBI2, UNIPROT3, and GeneCard4.(DOCX)  Click here for additional data file

Paper: PMC6821105
